Paper: PMC11128209
Gene lists read by software from the paper's tables and supplementary files (Rummagene). Names were converted to human gene symbols, whatever the organism studied; row order is not kept.

Column: jciinsight-9-174645-s182.docx-0-Supplementary_Table_1_Primer_Sequences
Genes (20): SLC16A10, SOX2, JAG1, THRB, SYT12, DIO2, GAPDH, SLC16A2, TUBB3, OLIG2, FOXG1, CIRBP, DIO3, HES5, LMX1B, RBFOX3, POU5F1, KLF9, NKX2-1, LAT2

Column: jciinsight-9-174645-s183.xls-gene_list-3-Unnamed_1
Genes (1252): HMGA2, DRC1, ANGPTL1, PLP1, ITGB3, RELB, VEGFC, SELENOP, TMCO4, RPRM, MMP28, BICC1, HFE, C3orf52, KIAA1958, SDC2, TAP2, SUMF1, MGST1, SYNC, AHNAK, EMB, DNAJB1, AQP1, HEPACAM, TIAM2, EIF4EBP3, SPOCK2, RBMS3, TIMP3, NME5, LHX9, FSTL1, ZFP36L1, RORA, NFATC4, SULT1C4, CSPG4, SPON2, CFAP300, FAM89A, KCNK12, DDX60, ALDH1A1, PPP1R3B, RNF217, CAST, FGF7, MYOCD, ELF4, PLPPR4, IGFBP6, FREM1, TNS3, RRBP1, KIAA2012, SYDE2, PIEZO2, CLIC6, CTSH, TMEM132C, PYGM, NDNF, RASSF3, NPY, PPIC, FRMPD4, PTGS1, EGR2, SPARC, MAP3K8, PDE5A, TRABD2B, SNTG1, ANGPTL4, CDRT4, EPHA3, GEM, CFAP46, NHLH2, MAPK15, PDGFRB, RINL, GPR85, TBX3, GSTM1, SLC7A8, RNF213, TRIM22, ITGA11, CCDC80, A2M, TSHZ2, SYNE3, MITF, GALNT3, COL5A1, CLDN5, CHODL, ACTA2, ATP13A5, ID3, CPXM1, RASSF5, HSPA1B, PMP22, LRRC9, SULF1, CAV1, ALX4, PARP14, USP45, LAMA2, MPPED1, TLL2, ADRB2, KIAA1217, PLSCR4, ACOT11, HAS2, PDE11A, CIMAP1B, STAT6, ARHGAP26, TNFAIP3, HTR2C, COL27A1, CLEC18A, EFEMP1, CACNG3, H3C6, CLXN, ACTN2, ARHGEF37, TNFRSF11B, CPT1A, PRKCH, COL21A1, SOD3, TEX15, PKHD1L1, C4A, TPD52L1, ADAMTS1, CFAP47, OAS3, MGST2, CLDN19, MSX2, PARP9, BTN3A3, TLR3, MEF2C, TYRP1, SNTB1, ADM, FREM2, ZIC4, SSC5D, RASEF, PTGFR, RAB38, RBPMS2, RSPH1, MOXD1, ADA, NT5E, CFAP70, CTSC, CCKBR, STUM, DOCK6, PLEKHG4, C1R, GPX8, HLA-E, SQSTM1, EFHC2, DNAAF3, IRAG1, CAVIN1, DCLK3, CACNG5, ARHGAP24, LGALS3, MYO5C, LPAR1, SLC9A9, STEAP3, CHN2, TNFRSF12A, TOR4A, CTSK, GATD3, RBM43, TYMP, CLDN11, DSC2, KDR, KLF5, ACSS3, RNF135, ORAI3, VSIR, NXPH3, LGALS1, FAP, FBLN5, COL4A2, CHST9, TBC1D30, IER3, PRND, ADRA2A, F2RL2, BMP4, P2RX7, BMP5, BMP2, FBLN2, PCDH11Y, KCNH1, CPLX1, QPCT, ITGB4, C7, BHLHE40, C1orf54, LGR4, PXDNL, PTPN14, B3GALT2, CALB1, COL14A1, BAG3, LYN, UPP1, CLDN4, SLC15A3, IRF1, NIBAN1, ITPR2, NEUROD2, KRT19, CEBPD, PWP2, CD248, CSF1, PLIN2, BST2, ARHGAP6, GPER1, PAPPA, DMGDH, TENT5A, TIMP1, COL22A1, PLA2R1, PAX3, KLHL1, RGN, HSPA1A, LMX1B, SERPINF1, YBX3, ADRA1A, FOXC1, GMNC, IFI16, GDPD2, SMPDL3B, PI15, ACTR3B, AK7, CFAP44, MFAP4, FIBIN, CALB2, SLC12A8, PTPRH, RAB34, STRA6, MSX1, FRMD6, SLC7A2, SATB2, RAB27A, CDKN2B, SLC47A1, NR4A3, NEB, S100A16, AXL, CD9, ITGA1, RANBP3L, SIX4, RHPN2, MYO1B, BCL3, ECM2, METRNL, ADPRH, EFCC1, DCHS2, RNASE4, BCO1, LAMB2, HTRA1, C1RL, COL6A3, VWC2, CP, HSPB8, GHR, LATS2, DHX58, NFATC1, CFAP77, ARHGAP20, DSP, SERPINB1, STEAP2, DKK2, RHBDF1, RSPO1, SECTM1, TMEM100, EPAS1, BGN, LPCAT2, SEMA3D, ADA2, NRP2, PPARA, ERAP1, PLAUR, SYT6, RTN4RL1, CRYZ, CXXC5, CFI, ROBO3, GSTO1, DHRS3, NMI, SSTR1, FBN2, B3GNT9, CPNE8, TESK2, CD274, PRELP, MMP14, CA8, CD37, CFAP43, KCNV1, CHI3L1, HLA-DPA1, NKD1, AEBP1, NFATC2, NTSR1, IQUB, GPR143, SGMS2, TRIM56, NID1, PAMR1, TMT1B, NEBL, TCEA3, APOD, HOXB2, CBLN4, HSPG2, COL3A1, OGN, PRKG1, CYP4X1, HACD4, KCNF1, ZIC2, ABCB1, FOSL1, ZNF503, DRC7, CRABP2, MMP10, ADTRP, IRX1, FXYD5, CTHRC1, ADORA1, PRLR, ADGRA2, MATN2, CFAP54, ROR2, ULK4, PBX3, APOBEC3C, ABCA13, VCAM1, GAD1, ADCY1, HS3ST3A1, PLD1, SOBP, PAPLN, ASS1, INPP5D, TBX15, SERPINE1, LIPA, COL12A1, OLFML1, IGFBP7, FOXJ1, SYBU, COL2A1, MEST, FZD6, TREX1, NDRG1, TMEM255A, LTBP2, SMAD3, SFRP4, CPQ, AOX1, SELENBP1, DES, LSR, HSPA6, CTSS, BCHE, IFITM3, CD34, ANGPTL2, CIMIP5, TENT5C, DDR2, MBNL3, NPC2, ADAMTS16, FHL5, PRTG, INSYN2B, UNC5B, PTHLH, VAMP5, EMILIN2, HEY2, IFIT3, PKD1L2, HIVEP2, CNTN5, AIFM3, NHSL2, FLVCR2, ADAMTS18, IFI6, STRIP2, ITGA8, MOB3C, SMIM43, EHD4, CFAP45, SLC22A3, ADAMTS9, USP18, GRM8, RYR1, CRYAB, INPP4B, FYB2, RAB32, RARRES1, PLXNA4, CA10, HTRA3, PERP, SHROOM4, RSAD2, IFIH1, PCDH18, MGP, GRAMD2B, FHIT, MYLK, B2M, ELK3, LGALS3BP, LRAT, PXDC1, COBLL1, GALNT5, RFTN1, PPL, SLA, WSCD2, GMPR, IL4R, CCL2, FAS, DRAM1, CFH, STAT1, NFKB2, HSPA1L, SCARA5, COL4A4, CRABP1, BCL2L12, ISG15, MFAP2, SLC26A11, TNXB, RILP, CD44, CRYBG3, TEX9, SLC6A16, ALDH1A3, ANXA1, CTSO, ARHGEF19, DGKB, PIPOX, RGS22, CHMP4C, NMB, S100A6, TOM1L1, MMRN1, PGF, SV2B, SACK1G, IFI44L, TBX18, TFAP2A, PLAU, MXRA5, AMPD3, EOGT, NANOS1, ENPP2, EVA1A, KCTD12, STAMBPL1, SLIT2, JAK3, OTX2, CLDN1, AGBL2, KLHDC7B, DTX3L, LAMC3, FAM43A, SIAH3, SCARF2, WNT8B, PRODH, ITPR3, BHLHE22, OLFML2B, TNFAIP2, TRIM47, FMO1, TRPV3, ZNF385B, NAMPT, CARMIL2, ARHGEF5, SLC16A6, VGLL3, SAMD5, SDC4, VSTM4, HSPA2, COL5A3, DCDC1, STK33, NEUROD6, PARP12, HERC6, PAPSS2, BHLHE41, CPZ, SSPN, ARHGAP29, ALPK3, MT2A, CXCL16, POU3F1, ZBTB20, SERPINA3, ARSJ, TPP1, TGFBR2, MARVELD2, MX1, C1QTNF5, GCH1, RASSF8, DYNLT5, ACOX2, MARCHF4, PWWP3B, B4GALT1, CFAP57, COL24A1, THBS2, HEPH, HEG1, MANBA, TMEM45A, ADAMTS12, TAF4B, COL5A2, ST20-MTHFS, NR3C2, PRPH, SLC4A11, TSPAN33, COL23A1, HS3ST4, GADD45B, ERAP2, GJA1, ADGRG6, PTGS2, SPOCK3, PTCHD4, SMTNL2, TRPV4, ELF3, PDGFB, TM4SF1, MYL9, LIF, MAFB, MAF, KCNE4, RCN3, PPARG, MAB21L2, PRRX1, PLD5, HLA-C, ALK, ZBTB7B, GREM1, ZNF487, RRAS, ALDH1A2, CCDC102A, CMKLR2, SLC39A8, FAT1, CTXND1, VSTM2A, UBA7, CFB, MAGT1, CD302, SALL4, ITPKB, RBM47, GCHFR, RIPOR3, TAPBPL, F2RL1, CALML4, GPRC5A, MAB21L1, DLK1, UBXN10, SLC34A2, NPIPB2, EPPK1, ADAMTS4, SV2C, ADAMTS3, ID1, GABRA1, MAMDC2, CAPS2, SPAG6, NFKBIZ, NID2, RARB, LGI2, CCN2, FOXO1, ICOSLG, KCNA5, ZIC1, SOD2, TXLNB, PLPPR5, RTKN, HSPB1, EDNRB, GRM3, DLEC1, BAIAP3, TNFRSF1A, C1S, LANCL3, BCL2L11, GPC3, FRZB, LRRTM1, PROX1, NWD1, ITIH5, CX3CL1, PLTP, PTX3, ADAMTSL4, VWA3A, TAFA1, ARPC1B, C6orf118, RBP1, BBOX1, ADSS1, HMOX1, LOXL1, ILDR2, ANGPT1, CFAP221, CD109, DMRT3, RERG, GCLM, AFAP1L2, KCTD8, ABI3BP, PPP4R4, KRT18, COL6A2, LEPR, GABRE, HTR5A, P2RX6, NINJ1, BCAM, ARMC3, RBMS1, FBN1, EGFL6, PSMB8, LAMA4, KLF4, PCOLCE, PLEKHA7, OSTN, NPTX2, MBNL2, RCAN2, PROCR, LRP10, PIR, CD55, DOCK5, IGF2, LUM, GLIS3, NELL2, ZNRF3, CHL1, RAB13, PDLIM1, GLRA2, NALCN, CFAP52, GREB1, PHACTR2, SLC7A7, MMP2, ENO4, DLG2, IGFBP4, VWA3B, WWTR1, RFX4, TMEM123, PLBD1, EMILIN1, HGF, PCDHA2, MYLK3, FGF2, RGS4, ZCCHC24, TAC1, PLXDC1, CORIN, KIAA1755, FCGRT, ADORA2B, GGT5, MBP, ANXA5, TPPP3, NME1-NME2, SLC6A13, MAOB, TCF7, SSTR3, NIPAL2, GALNT12, IL6ST, FANK1, CYP27C1, TMEM200C, ZIC3, DCT, HSD17B14, FAH, GSDMD, RGS9, PODN, CAPN6, PIP5K1B, RUNX1, ITIH2, S100B, CLU, NRP1, HEXB, ECRG4, FRRS1, GPRIN3, ZDHHC1, NXT2, PLEKHF1, WNT5A, TRIM25, TRIP10, DACT1, SMAGP, PRIMA1, NUPR1, APOE, ZFP36, HLA-F, FGD5, SPATA6, EBF3, EVA1B, GXYLT2, SNED1, HYDIN, ADAM12, SLC22A15, KLHDC7A, CFAP91, CRYM, TGFB3, TMC6, LRGUK, ABTB3, SPAG1, SNAI1, EGR1, CPED1, UNC93B1, ETS1, PHLDB2, PALMD, RARRES2, CYP1B1, CRISPLD1, IFITM2, ADAMTS2, WNT1, ELN, LRP2, IL1R1, CFAP210, NUTM2B, HIBADH, NXPH1, SMAD6, TACR3, STAP2, GRM5, EFNB3, RASL11B, GRIN2C, ZNF474, PGCKA1, IGF1, PABPC4L, APOL6, GPR22, FAM110C, PEAR1, GDF15, NEK5, CD38, COL8A2, GDF10, BTBD19, CIMAP3, RPE65, MGAT4C, NDST4, LDLRAP1, PHEX, SNAI2, OLFML3, VXN, PLXDC2, TGFBR3, NOMO3, IFIT2, PROKR2, KANK2, ABCA9, SLC38A11, HMCN1, ABHD4, IGSF5, GYPC, ITPRIPL2, USP43, ENPP1, LGI4, FILIP1L, COL18A1, METTL24, LRRIQ1, IRS4, C8orf34, TGIF2-RAB5IF, OSGIN1, CA14, LOXL2, IL13RA2, SPOCD1, COL1A2, VIPR2, IGDCC4, MYOF, SLC25A43, BDKRB2, EGFR, ARHGAP10, NAALADL2, OLFML2A, POPDC1, PRDM6, YAP1, CRB2, NR3C1, TM4SF18, EHD2, SYTL5, RUNX2, CYP27A1, STON1-GTF2A1L, OAF, COL1A1, SPON1, SPAG17, TSHR, CTBS, TCIRG1, TNFSF10, GSN, TFPI2, PLEKHA4, EMP3, RRAD, MAML2, OSMR, HLA-B, APOL2, NPIPA8, LPIN3, FAM241A, WNT2B, CALCRL, TPBG, VASN, AKAP7, COL16A1, TFPI, KCNS3, BNC2, LIMS1, DNAH7, AFF1, SH3TC2, ZFHX3, SUGCT, ANXA2, SAPCD1, MAP1LC3C, MRGPRF, EPSTI1, RDH10, CHST6, GNA14, CYP39A1, SP110, SLFN5, ABCA8, EDNRA, FLNC, PLA2G4A, PLAAT5, GFAP, FNDC1, PDZD2, LMO3, GNG11, WDR49, EFCAB12, ISM2, CLCN5, EBF1, EYA2, TAGLN, RHBDF2, CYBA, SSH3, PCDH20, TMC5, SHISAL1, ZBTB7C, GPNMB, OPRK1, ENG, NKAIN2, FZD10, CCND1, SLC40A1, ATOH8, TNR, COL26A1, RASSF9, SPARCL1, PHETA2, PDZRN3, FGF1, SULT1A1, MYH7, FOXB1, SLFN13, ALDH3B1, ITGA5, COL6A1, CALN1, ERBB4, C7orf57, BAMBI, ZNF521, KLHDC9, ISLR, CA2, NOS1, GRIN3A, S100A13, SAMD9, EPHA8, MARVELD3, FRK, ANO2, SLC2A12, SLITRK5, FNDC3B, ONECUT2, EFHD1, GPRIN1, TRABD2A, WLS, GDF7, COPZ2, ARHGAP42, DDX60L, IL13RA1, C2CD2, TAP1, NUAK2, MAP6D1, ZIC5, KLHL14, LAMP3, SCPEP1, S100A10, PDIA5, SEMA5A, MSRB3, IFITM1, ICAM1, NQO1, CPS1, PDGFRA, HLA-DMA, COL4A1, RBPMS, OCLN, SRPX2, COLEC12, WNT11, OGFRL1, STK32A, CCDC69, PTGDS, RIN3, ZC3H12A, LRFN2, COL7A1, FAM163B, PLCD3, TGFBI, CYBRD1, SHC1, FAM20A, SERPINH1, HSD17B2, MXRA8, MEIS1, CCDC81, CMYA5, PDK4, POSTN, DNAH11, MMP19, ADAM28, FN1, DNAI4, RGS5, NTF3, GLP1R, TKTL1, IGSF10, FGF10, FOS, BIRC3, MYO3A, NEGR1, HERC5, KCNK9, MAN1A1, CXCL14, CGNL1, TMEM74B, SMOC2, B3GALT5, NRK, EPHX2, RENBP, SOX13, IFIT1, EMP2, ADAM33, ME1, DDIT4L, KCNJ5, TMEM176A, BTN3A2, IFI35, RREB1, PAK5, GRM2, GREB1L, ACOXL, SIX3, COL9A2, SERPING1, HRH2, IRF9, PTH1R, ABCA1, PLS3, CUX2, SCN7A, IL11, TBC1D8B, NOTCH2NLB, KIAA0040, GOLGA8N, SRXN1, STON1, CDH10, CPAMD8, KL, ADGRE5, THSD4, SLITRK6, PLAAT3, TRAM2, DNAI3, FOXL2NB, CSGALNACT1, P3H2, SQOR, CYRIA, DAB2, KCNJ2, CFAP69, S100A11, NR4A2, NAALAD2, PMCH, RIPPLY3, CNTN6, ZFP36L2, OMG, TAPBP, EMP1, ZNF114, PLSCR1, SLC2A10, SLC16A4, FHAD1, DNAJC1, LMX1A, DIO3, SRPX, CITED4, TWIST1, SAMD9L, SLIT3, ABCB4, SLC16A10, IFI27, TMBIM1, MTARC2, RAB42, AGTRAP, HOXB3, PTGER4, EYA4, TMEM176B, AR, MDGA1, C4B, ZNF469, MME, SLC24A4, REEP3, SLC25A48, LAMC1

Column: jciinsight-9-174645-s185.xls-gene_list-4-Unnamed_1; jciinsight-9-174645-s186.xlsx-gene_list-5-Unnamed_1
Genes (884): ARHGAP10, PARP14, IFI6, SYTL5, LAMC3, PTGER4, ZC3H12A, SRPX2, CCND1, IRF9, BAIAP3, ADRB2, FLNC, ITPR2, GPR85, WNT5A, EFCAB12, SPATA6, PAPSS2, CD38, RBMS1, ZFP36L2, NRK, CSF1, VSTM2A, ABTB3, FXYD5, TRPV3, PMCH, ADAMTS4, OAS3, LAMB2, HEG1, GXYLT2, HAS2, ROR2, FBLN2, ILDR2, GRM8, PARP9, KANK2, PTX3, CIMAP3, RRAS, TNS3, MRGPRF, MAP6D1, EYA2, SCARF2, BTN3A3, FZD10, MGST1, ZBTB7B, SV2C, SLC25A48, BCL3, SLC2A10, S100A10, ZIC5, MAB21L2, CHODL, IFI16, NPIPA8, KLHDC9, STON1, NT5E, ZNF487, ENPP2, PHEX, ADAMTS9, DCDC1, KLHL1, SHC1, PRPH, ECRG4, MME, ICAM1, RINL, CD248, NFATC2, B3GALT5, TCEA3, ADA, FHAD1, TOM1L1, NAALAD2, NTF3, MGAT4C, FAH, ERAP1, MTARC2, PCDH11Y, DDX60L, SEMA5A, SLIT2, ITPRIPL2, ZNF521, RCN3, TSHR, FBN2, PRODH, RNASE4, SLC39A8, ARHGEF5, SPARCL1, GSN, COL1A1, ADORA1, PTHLH, SERPING1, MGP, FAM89A, NEBL, CLCN5, FOXO1, LOXL2, CFAP45, RARB, PDZRN3, GSDMD, IGDCC4, EMILIN1, ABHD4, KIAA2012, TWIST1, EYA4, TFAP2A, PDGFRA, SPOCK3, SPAG1, TNFAIP3, CFAP44, PBX3, FILIP1L, COLEC12, PLEKHF1, PSMB8, ACOT11, FHIT, DRC1, SAMD9, DNAH7, DSP, OLFML1, ALPK3, PMP22, SNED1, SUGCT, PKD1L2, GDPD2, STUM, RREB1, INPP4B, COL5A2, ITIH2, LATS2, PLXDC1, PDGFB, IGF1, BAMBI, MYO5C, CLDN11, MSRB3, PPP1R3B, PDGFRB, CRB2, HFE, AGTRAP, ANXA5, QPCT, DSC2, ATOH8, METRNL, STRA6, SLC4A11, GLRA2, KCNA5, TMEM255A, SFRP4, TREX1, GREM1, FZD6, PLEKHA4, COL21A1, INPP5D, RASSF9, NOS1, DKK2, EFHC2, PLSCR1, PRKG1, NKD1, SRPX, GATD3, C1S, HTRA1, IL13RA1, ADM, RBP1, SLC16A10, TXLNB, TPP1, TAPBP, MMP2, RHPN2, COL22A1, EVA1B, TNFRSF1A, LMX1B, BMP5, HLA-B, KIAA1755, EFCC1, TRIM22, FRMD6, PLIN2, SYNE3, PXDC1, LRRIQ1, ADGRA2, RTKN, RAB13, SHISAL1, ARHGAP42, MAP1LC3C, SYBU, OLFML3, SHROOM4, HS3ST3A1, VEGFC, HMCN1, ENPP1, COL2A1, PTGDS, ZCCHC24, PLP1, UBA7, NIPAL2, IFITM2, RARRES1, TCF7, NUAK2, RGN, DAB2, ETS1, FGF2, PWP2, NID1, DES, FAM43A, SULT1A1, DNAH11, IRF1, PDIA5, RUNX2, LGALS1, CYP27A1, STK33, ARSJ, BHLHE41, GRAMD2B, LGR4, SIX4, PIEZO2, B2M, ARHGAP6, YBX3, CACNG5, ANGPT1, CPED1, TENT5A, ABCA1, ARHGAP20, BTN3A2, ENG, SMIM43, CPZ, GLP1R, DNAI4, RRAD, EPHA8, BCL2L12, GALNT3, LRRC9, C6orf118, INSYN2B, ZDHHC1, MSX1, TAPBPL, SAMD9L, ORAI3, NME1-NME2, GLIS3, FGF7, PLAAT5, OAF, IL11, ICOSLG, ITPKB, ERBB4, OCLN, ANGPTL2, IFIT3, EPAS1, RTN4RL1, EPHX2, CYP27C1, CTHRC1, TMEM74B, SOBP, FRRS1, PLSCR4, PTGS1, OSMR, KL, SPOCD1, ADRA2A, LGALS3, NUPR1, IGFBP6, SLC7A2, BTBD19, ACOXL, AXL, SERPINH1, MMRN1, ISLR, HSPA2, CTXND1, ADAM12, GSTM1, C7, MARVELD3, PLS3, SLC34A2, STON1-GTF2A1L, PRIMA1, NID2, CCDC102A, NAALADL2, LMO3, PLD5, AIFM3, FOSL1, ERAP2, FREM2, SATB2, COL4A1, FGF1, IGSF10, TNXB, GPC3, RIN3, FLVCR2, PCDHA2, WWTR1, HACD4, SLC16A4, POSTN, RASEF, FOXB1, RNF135, CA10, CLDN4, NFKB2, CTSS, AKAP7, IRS4, TBX18, IGFBP4, SIAH3, VWA3B, GPR22, PPARA, PLTP, SLC15A3, ADAMTS2, RPE65, SLC26A11, PHETA2, PIP5K1B, IFIH1, TSPAN33, AHNAK, DOCK6, FOXL2NB, FREM1, LANCL3, ZNF503, DRAM1, PROX1, ALDH1A3, SELENOP, RILP, ANGPTL4, PWWP3B, MMP19, KCNJ2, CTSC, COL16A1, UNC93B1, RUNX1, FNDC1, IL4R, PCDH18, GADD45B, ARHGEF19, MAGT1, SSPN, ACSS3, WNT1, CYBA, ACOX2, FNDC3B, JAK3, FBLN5, NDNF, LGALS3BP, KIAA1217, CD109, CIMAP1B, RBM47, GCHFR, NTSR1, YAP1, LPCAT2, NXT2, TMEM123, EOGT, RIPPLY3, EBF1, RASSF8, RBM43, DHRS3, LIF, RANBP3L, DLG2, KDR, RFTN1, PYGM, PCOLCE, CNTN6, CPS1, ELF3, CA14, ADAMTSL4, RCAN2, OLFML2A, GAD1, HSPG2, MAB21L1, ELF4, LRP10, PTPN14, SSTR1, ZNF469, RELB, MSX2, SLC40A1, EDNRB, ZIC3, KCNK9, CFAP300, TMEM100, TYMP, C4B, HLA-DMA, SLC6A13, CAPS2, ITGB4, ITPR3, KLF5, HSPB1, PLAAT3, RGS22, DTX3L, PARP12, APOD, GNA14, CRYZ, IRAG1, MGST2, MBP, TENT5C, PDE11A, SPON1, ZNF114, MAMDC2, RRBP1, PHACTR2, DNAAF3, ANXA1, RAB27A, ECM2, PRDM6, DHX58, CCKBR, PAPPA, CAPN6, CFAP46, ZFP36L1, TMT1B, OGFRL1, TRIM47, CFAP221, SDC2, CTSH, IFIT2, SLC7A8, AFF1, CFAP70, TRIM56, BMP4, COL6A1, CDRT4, ZNRF3, CA2, CD55, ARHGAP24, BST2, METTL24, SECTM1, CFH, AMPD3, CPQ, SQOR, NFKBIZ, GDF7, PKHD1L1, MAF, NPC2, ADGRE5, NEGR1, ITIH5, NFATC1, EMP2, ARHGEF37, DLK1, COL5A1, SPOCK2, PDK4, FAP, TKTL1, CXXC5, ZBTB7C, ISM2, ELK3, BCL2L11, PGF, VASN, STAP2, TMEM45A, MXRA8, CHL1, EPPK1, MAPK15, PPL, SDC4, KCNS3, LIMS1, OGN, SLC9A9, TCIRG1, FCGRT, PDLIM1, MEST, EMP3, CCL2, CTSO, HEXB, CRABP1, EVA1A, KLF4, CCDC69, P2RX7, C1RL, TLL2, PLXDC2, CYP4X1, MYOF, NUTM2B, CRISPLD1, GREB1L, ALX4, ENO4, HOXB3, KIAA0040, TBC1D30, SIX3, GPNMB, DGKB, GREB1, ACTR3B, NR4A3, TOR4A, RSPO1, CAST, EMP1, MYO3A, TESK2, C3orf52, SNTB1, SNAI1, DNAJC1, COL8A2, HIBADH, SERPINB1, LYN, CTBS, AEBP1, KCNE4, COL12A1, CLU, RPRM, PIPOX, RGS4, COBLL1, CFAP69, LIPA, APOBEC3C, A2M, TMCO4, CD302, NEK5, CCDC80, CSPG4, RHBDF1, ADGRG6, SLFN13, RFX4, RENBP, RARRES2, AR, STAT6, P2RX6, GPR143, FOXC1, RHBDF2, COL5A3, SELENBP1, TYRP1, GRIN2C, TNFRSF11B, NR3C1, IL6ST, CNTN5, ZIC2, NR3C2, WNT11, HSD17B14, NQO1, CFAP57, PLXNA4, AGBL2, FN1, ZIC1, MAOB, HYDIN, NKAIN2, TGFBR3, HOXB2, FAM241A, CHI3L1, FAM110C, CYBRD1, C1R, GJA1, CFAP43, TMEM132C, PLAU, SLITRK5, WDR49, PABPC4L, SYDE2, CEBPD, VSIR, EGFL6, CRABP2, IFIT1, HSD17B2, ABCA13, VGLL3, MYOCD, SACK1G, PHLDB2, IL1R1, SCPEP1, PLPPR4, VWA3A, PAMR1, MMP14, TMBIM1, IFI27, SMAD3, IGSF5, PRTG, GOLGA8N, IGF2, SOX13, EFHD1, LGI2, GPER1, PLA2G4A, TRIM25, RAB34, ADSS1, NINJ1, TGIF2-RAB5IF, SLC47A1, C2CD2, SCARA5, SCN7A, MOB3C, EPSTI1, ALDH3B1, GSTO1, TNFRSF12A, FIBIN, TBC1D8B, PPP4R4, ITGA5, COL1A2, COL6A3, GHR, ITGA1, CALML4, C1orf54, TRPV4, PLPPR5, PTGFR, EDNRA, SUMF1, COL3A1, CD44, LMX1A, HIVEP2, SMAGP, PLBD1, SLC16A6, HLA-DPA1, TRIP10, CAV1, AK7, VAMP5, S100A6, C1QTNF5, CYP39A1, RBPMS2, IFITM3, APOL6, FRMPD4, ABCA8, COL23A1, CRYM, BAG3, PLA2R1, MITF, H3C6, RERG, TGFBR2, PPIC, TBX15, MAN1A1, FSTL1, SEMA3D, ST20-MTHFS, IRX1, SGMS2, COL6A2, PLAUR, APOL2, GYPC, TBX3, TIMP1, CPNE8, ADAM33, TRAM2, PRELP, CX3CL1, RAB32, IQUB, ADAMTS12, CARMIL2, CALB1, CD274, CLXN, DOCK5, ZIC4, GABRE, COPZ2, EFNB3, ADCY1, TLR3, GDF15, EPHA3, GPRC5A, OLFML2B, F2RL1, CCDC81, CTSK, FAM20A, DACT1, DRC7, SMOC2, IER3, ARPC1B, ABCB1, VSTM4, CGNL1, HTR2C, CFAP54, NFATC4, CRYAB, DLEC1, WSCD2, PDE5A, LEPR, NME5, IFI35, HLA-E, LUM, CYP1B1, F2RL2, FAS, SLC25A43, SPAG17, PRLR, RGS9, ROBO3, RBMS3, UBXN10, FBN1, COL14A1, ZNF385B, SSH3, MBNL2, PAPLN, CFAP47, NWD1, SLFN5, TEX9, BNC2, CHN2, GEM, ZFP36, PLEKHA7, NMI, SLC12A8, IFITM1, CPXM1, EHD4, PEAR1, RAB42, CXCL16, LAMC1, USP43, KCNF1, TIMP3, CALN1, ITGA8, SULT1C4, BHLHE40, EHD2, GRM3, MAFB, PRRX1, SYT6, CLDN5, MYH7, SPON2, ADPRH, HSPB8, OSTN, EFEMP1, OPRK1, ARHGAP29, CFAP91, MT2A, CD9, LRP2, SALL4, HS3ST4, ADORA2B, CFB

Column: jciinsight-9-174645-s187.xls-gene_list-6-Unnamed_1
Genes (56): ADGRG6, MMRN1, FAM241A, CRYM, SIAH3, FZD10, LMX1B, MGAT4C, TBC1D30, ZNF385B, HOXB3, GPR22, CPZ, NKAIN2, GLRA2, CHN2, PRRX1, DLG2, DES, CFB, HSPB8, LMO3, KCNF1, IL1R1, MMP19, NTSR1, OSTN, TMEM74B, AKAP7, ZIC4, KCNK9, ADORA1, HS3ST4, SATB2, PLAU, ARHGAP20, IFITM1, ZIC1, PLPPR5, PLPPR4, KLHL1, RTN4RL1, EFEMP1, MMP2, SMIM43, NUTM2B, ICAM1, NR4A3, CYP4X1, ITIH5, RPRM, FRMPD4, ABTB3, DACT1, STUM, GREM1

Column: jciinsight-9-174645-s188.docx-0-Gene_Observations
Genes (60): GABRA5, EMX1, CXCL14, SLIT3, MYCN, AQP4, SEMA3C, CLSTN2, GDF10, NR4A3, DAAM1, FRZB, PDE1A, ABCD2, DNMT3A, SEMA6C, ROBO2, BMP1, SATB2, RGS4, UNC5C, KLF6, ROBO1, EPHA3, EPHB6, CXCL12, SEMA3A, KCNC1, HEY2, SLIT2, SULF2, CAMK4, CHRNA5, EPHA4, SLC1A2, NFATC2, ZHX2, GPC6, PYGO1, ADAMTS2, EFNA5, SLIT1, ASCL1, CCND1, GABRG1, NPNT, TOX3, KCNK1, UNC5D, EPHB2, DBP, DAAM2, SEMA7A, SHANK2, EFNB2, PAX6, CDH13, GPC3, EOMES, NOTCH3
